Paper: PMC11846840
Gene lists read by software from the paper's tables and supplementary files (Rummagene). Names were converted to human gene symbols, whatever the organism studied; row order is not kept.

Column: 41467_2025_57190_MOESM4_ESM.xlsx-Fig_S52-Unnamed_1; 41467_2025_57190_MOESM4_ESM.xlsx-Fig_S53-Unnamed_1; 41467_2025_57190_MOESM4_ESM.xlsx-Fig_S54-Unnamed_1
Genes (5): PRB3 BAG6 CLIC1 GPANK1 C6orf47
